Paper: PMC12449017
Source: Rummagene, which extracts columns of genes from supplementary tables. Genes are given as human symbols even where the study used another organism, and not in the table's order.

Column: pcbi.1013050.s016.xlsx-Sheet1-Unnamed_3
Genes (12): H3-3B KRAS TUBGCP2 PHLPP1 CASP8 ZFYVE27 RNF213 RNF10 API5 NUP98 KARS1 SKIC2
